Paper: PMC11254494
Source: Rummagene, which extracts columns of genes from supplementary tables. Genes are given as human symbols even where the study used another organism, and not in the table's order.

Column: expanim-73-286-s001.pdf-1-Homology
Genes (7): EXOC5, EXOC8, EXOC7, EXOC2, EXOC4, EXOC3, EXOC6
